Paper: PMC10783585
Gene lists read by software from the paper's tables and supplementary files (Rummagene). Names were converted to human gene symbols, whatever the organism studied; row order is not kept.

Column: nihms-1955620.nxml--Gene
Caption: and water loss in feces [2, 5]. CFTR, along with multiple other ion transporters (**Table 1**)  Ocular surface ion transportersTRPASICSLC8A1SLC10A6ATP2B1/ATP2C1CFTRCLCN2P2RY2CLCASCNN1A/G/BKCNATP12AAQP5SLC12A1ATP1A1/ATP1B1SLC9A1SLC12A6SLC4KCNQKCNN
Genes (12): AQP5 ASIC1 ATP12A CFTR CLCN2 P2RY2 SLC10A6 SLC12A1 SLC12A6 SLC8A1 SLC9A1 TYRP1
